Source: Rummagene, which extracts columns of genes from supplementary tables. Genes are given as human symbols even where the study used another organism, and not in the table's order.

Genes (25): ATRX, B2M, BCOR, BRCA2, CREBBP, DOT1L, FAT1, FLT4, KMT2C, KMT2D, KRAS, NF1, NOTCH1, NOTCH3, NOTCH4, PIK3CB, PIK3R1, POLE, PTPRS, RAD50, RICTOR, RNF43, ROS1, SETD2, TET1
Column: 12957_2022_2581_MOESM1_ESM.docx-0-Mutated_genes
Caption: In the ICI-treated COAD cohort (n = 85), there were 7 patients harboring TET**1**  Additional file 1: Figure S1. Comparison on the number of DDR pathway mutations between TET1-mutated and wild-type patients in the ICI-treated (MSKCC) and non-ICI-treated (TCGA) COAD cohorts. Table S1. The common mutated genes in 7 COAD patients harboring TET1 mutations from the ICI-treated cohort (MSKCC). Table S2. The common mutated genes in 22 COAD patients with TET1 mutations from the non-ICI-treated cohort (TCGA)

Genes (25): ABCA13, CNTNAP5, DNAH5, DNAH7, DST, DYNC1H1, FAT4, FBN3, FUT9, HERC2, KMT2D, LAMA1, LRP2, MUC16, OBSCN, PCLO, PIK3CA, RYR1, RYR2, SYNE1, TET1, TTN, USH2A, VPS13B, ZFHX4
Column: 12957_2022_2581_MOESM1_ESM.docx-1-Mutated_genes; 12957_2022_2581_MOESM1_ESM.docx-2-Mutated_genes

Paper: PMC8991851
